Paper: PMC5390115 (part 27 of 38)
Source: Rummagene, which extracts columns of genes from supplementary tables. Genes are given as human symbols even where the study used another organism, and not in the table's order.

Column: mmc3.xlsx-DE_Lists_Exp_1-Unnamed_11
Genes (1136): A2ML1, AASS, ABHD12B, ABRACL, ACAP1, ACOXL, ACP5, ACTL6B, ACTN3, ACVR2B, ADAM22, ADAMTS19, ADAMTS20, ADAMTS8, ADCY1, ADCY2, ADCY5, ADCY8, ADCYAP1R1, ADD2, ADGRG2, ADGRG5, ADGRL1, ADGRV1, ADRA2B, AFF2, AFP, AIF1, AIF1L, AKR1B15, ALKAL2, ALOX5, ALPL, AMBP, AMT, ANKRD18A, ANKRD24, ANKRD34B, ANKRD6, ANO1, ANO5, ANO9, ANOS1, AP1M2, AP3B2, APOC1, APOE, ARC, ARFGEF3, ARG2, ARHGAP4, ARHGAP8, ARHGEF16, ARHGEF19, ARID3B, ART5, ASPNAT, ASRGL1, ASTN1, ATAD5, ATCAY, ATP1A3, ATP2A3, ATP2C2, ATP8A1, ATP8A2, AUNIP, AURKB, AXIN2, B3GALT1, B3GALT5, B3GAT1, B3GNT7, B4GALNT3, BCAM, BCL11B, BCL2L14, BCL6B, BEND3, BEND4, BEST2, BEX1, BEX2, BEX5, BICDL1, BICDL2, BLM, BMP7, BRSK2, BSPRY, BST2, BTBD17, C10orf105, C1orf116, C1orf210, C1orf226, C1orf94, C2CD4C, C3, C3orf80, C6orf141, C8orf44-SGK3, CA14, CA8, CACHD1, CACNA2D2, CACNG4, CACNG7, CACNG8, CADM2, CADM3, CALB1, CALB2, CALN1, CAMK2N2, CAMKV, CAMSAP3, CAPN13, CAPN6, CARD11, CARMIL1, CARMIL2, CARMIL3, CASP10, CASZ1, CBLC, CBLN1, CBX2, CCDC138, CCDC141, CCDC169-SOHLH2, CCDC69, CCDC88C, CCKBR, CCL26, CCM2L, CCNJ, CD177, CD200, CD24, CD74, CDC25A, CDC50B, CDC6, CDCA5, CDH1, CDH3, CDHR1, CDK18, CDS1, CECR2, CELF5, CELSR1, CELSR3, CENPH, CENPV, CERS4, CES3, CFAP46, CFAP95, CFP, CGN, CGNL1, CHAC2, CHAF1A, CHD7, CHDH, CHGA, CHGB, CHRDL1, CHRNA3, CHRNA4, CHRNA9, CHRNB2, CHST13, CHST4, CHST8, CHST9, CIB2, CIMAP3, CKB, CKMT1A, CKMT1B, CLC, CLDN10, CLDN19, CLDN3, CLDN4, CLDN6, CLDN7, CNFN, CNKSR1, CNKSR2, CNMD, CNTN1, CNTN2, CNTNAP2, COBL, COL14A1, COL23A1, COL26A1, COL2A1, COL9A1, COL9A3, CPAMD8, CPNE9, CPT1B, CPVL, CPXM2, CR2, CRABP1, CRACD, CRB2, CRB3, CRIP3, CRIPTO, CRISPLD1, CRLF1, CRMP1, CRYBB1, CRYBG2, CRYGD, CRYM, CSMD2, CSPG5, CTAGE4, CTCFL, CTH, CTNNA2, CTNND2, CTSH, CTSV, CTTNBP2, CUX2, CUZD1, CXADR, CXCL5, CYP26A1, CYP2S1, CYYR1, DAB1, DACT2, DAPK1, DAZL, DBF4, DBNDD2, DCAF12L1, DCLK1, DCLK3, DCX, DDX25, DDX3Y, DENND1C, DEPDC1B, DGKK, DISP3, DLEU7, DLG2, DLGAP1, DLGAP3, DLL3, DMKN, DNA2, DNAAF4, DNAL1, DNMT3A, DNMT3B, DOCK2, DPEP1, DPEP3, DPP10, DPP6, DPPA2, DPPA4, DPYSL5, DRAXIN, DSC2, DSCC1, DSG2, DTL, DTX1, DTX4, DUSP16, DUSP2, DUSP26, DYDC2, E2F2, E2F5, E2F8, ECEL1, EDARADD, EDNRB, EEF1A2, EFR3B, EIF1AY, ELAVL2, ELF3, ELMO1, EMB, EMX1, ENHO, ENTPD2, ENTREP1, EPB41L4B, EPCAM, EPHA1, EPHA8, EPHB1, EPHX2, EPHX3, EPN3, EPPK1, EPS8L1, ERBB3, ERC2, ERVMER34-1, ESPN, ESRP1, ESRP2, ESYT3, ETV4, EXO1, F11R, FAAH2, FABP6, FABP7, FAM110C, FAM124A, FAM156B, FAM169A, FAM174B, FAM241B, FANCD2, FBN3, FBP1, FBXO2, FCHO1, FCRL5, FGD5, FGF12, FGF13, FGF19, FGFBP3, FGFR2, FGFR3, FGFR4, FHDC1, FHIP1A, FIGNL2, FIRRM, FLT1, FLVCR1, FOS, FOXA3, FOXD3, FOXH1, FOXI3, FOXJ1, FOXO1, FRAS1, FRAT2, FREM2, FSTL4, FUT1, FUT9, FXYD6, FXYD7, FZD3, FZD5, GABRA1, GABRA3, GABRA5, GABRB3, GABRP, GABRQ, GAL, GAL3ST1, GAL3ST3, GALNT12, GALNT13, GALNT17, GARIN5A, GATM, GBP4, GBX2, GCHFR, GCNT2, GDAP1L1, GDF3, GDPD2, GFRA2, GINS1, GJA4, GLB1L2, GLB1L3, GLDC, GLMN, GLS2, GLT1D1, GNA14, GNAL, GNAO1, GNG4, GOLGA6A, GOLGA6B, GOLGA6D, GOLT1A, GPC3, GPC4, GPM6A, GPR143, GPR160, GPR19, GPR27, GPR63, GPR75-ASB3, GPRC5B, GPRIN2, GPX3, GRB7, GREB1, GRHL2, GRIA4, GRID2, GRIK2, GRIK3, GRIK4, GRIK5, GRIP1, GRK3, GRM2, GRM3, GRM4, GRPR, GRTP1, GSTM1, GSTO2, GSTT1, GUCY2C, GYG2, H4C12, HAP1, HAPLN3, HAPLN4, HAS3, HCN4, HELLS, HERC5, HES1, HES3, HEY2, HHLA1, HHLA2, HID1, HLA-DOA, HLA-DQB1, HLA-DRA, HLA-DRB1, HMGB3, HMX2, HOMER2, HOOK1, HPCAL4, HPDL, HPN, HRH2, HRH3, HS3ST2, HS3ST4, HS6ST2, HSD11B2, HSPA12B, HTR1A, HTR3A, HUNK, HYDIN, ICA1, ID3, ID4, IDO1, IFI30, IFNLR1, IGDCC3, IGF2BP1, IGFBPL1, IGLON5, IGSF1, IGSF21, IGSF3, IGSF5, IGSF9, IGSF9B, IL17RD, IL27RA, IL2RB, IL34, IMPA2, INAVA, INHBE, INPP5J, IQGAP2, IRS4, IRX2, IRX4, ITGA2B, ITGA9, ITIH5, ITLN2, ITM2A, ITPK1, JADE1, JARID2, JPH1, JPH3, JPH4, KBTBD8, KCNC4, KCND2, KCNG3, KCNH2, KCNK1, KCNK12, KCNK5, KCNMB4, KCNN1, KCNN2, KCNQ1, KCNQ2, KCTD14, KDF1, KDM5D, KDR, KHDRBS2, KIAA0040, KIAA1958, KIF1A, KIF21A, KIF21B, KIF26A, KIF5A, KIF5C, KIRREL2, KLF15, KLHDC7A, KLHDC8A, KLK10, KLK8, KLKB1, KLRG2, KNDC1, KREMEN2, KRT8, KRTCAP3, L1TD1, LAD1, LAMC3, LARGE1, LARGE2, LARP7, LCK, LCP1, LEFTY1, LEFTY2, LFNG, LGI2, LHFPL4, LHX6, LIN28A, LIN28B, LINGO1, LLGL2, LMO3, LMTK3, LPAR2, LPAR3, LPAR4, LPL, LRAT, LRATD2, LRFN2, LRGUK, LRP2, LRRC4, LRRC4B, LRRC61, LRRN1, LRRN2, LRRTM4, LSR, MACC1, MAD2L1, MAD2L2, MAGEA4, MAL2, MANEAL, MAOB, MAP2K6, MAP3K9, MAP7, MAPK4, MARK1, MARVELD3, MAST1, MAT1A, MATK, MATN4, MBTD1, MCF2L, MCM10, MCM2, MCM3, MCM4, MCM5, MCM7, MCOLN2, MED12L, MGAT5B, MIS18A, MKX, MMP15, MMP25, MMP9, MOB3B, MSH2, MSI1, MT1H, MT1X, MTARC1, MX2, MYB, MYBL2, MYCL, MYCN, MYH14, MYH2, MYO3A, MYO5B, MYO5C, MYO7A, MYOZ1, MYOZ3, MYRIP, N4BP2, N4BP3, NALF2, NANOG, NAP1L2, NAP1L3, NASP, NCAN, NDRG2, NEBL, NECTIN1, NELL2, NFASC, NHLH2, NKAIN1, NKAIN4, NKD2, NKX1-2, NLGN1, NLGN3, NLGN4X, NLGN4Y, NMNAT2, NMRK2, NMU, NODAL, NOS1AP, NOS2, NOVA2, NPR1, NPY1R, NR4A1, NR5A2, NR6A1, NRARP, NRXN1, NSG1, NSUN7, NTS, NUDT10, NUP210, NUP62CL, OCLN, OGDHL, OIP5, OLFM1, ONECUT2, ORC1, OTULINL, OTX2, OVOL1, OVOL2, P2RY1, PACSIN1, PADI3, PAH, PAIP2B, PALD1, PALM3, PAQR9, PARD6A, PARD6B, PARM1, PARPBP, PASK, PATJ, PATZ1, PCDH1, PCDH11X, PCDHA1, PCDHA11, PCDHA12, PCDHA6, PCDHAC1, PCDHAC2, PCDHB2, PCYT1B, PDCD2L, PDE2A, PDE3B, PDGFB, PDPN, PDZD4, PEG3, PELI2, PGBD5, PHC1, PHF21B, PHOSPHO2-KLHL23, PIK3AP1, PIK3C2B, PIM2, PIMREG, PIP5K1B, PIPOX, PIWIL2, PKP2, PKP3, PLA2G3, PLBD1, PLCG2, PLCH1, PLEKHA7, PLEKHG4B, PLEKHG6, PLEKHH1, PLP1, PLPP2, PLPPR3, PLPPR5, PLS1, PLXDC2, PMEL, PNMA3, PNPLA5, PODXL, POLR3G, POU2F1, POU3F1, POU5F1, PPAN-P2RY11, PPM1E, PPM1J, PPM1N, PPP1R16B, PPP1R17, PPP1R1A, PPP1R9A, PPP2R2B, PPP2R2C, PPP4R4, PRDM14, PRELP, PREX2, PRIM1, PRIMA1, PRKCB, PRKCG, PRKCQ, PRKCZ, PRODH, PROM1, PRSS16, PRSS8, PRTG, PTP4A3, PTPN5, PTPN6, PTPRD, PTPRZ1, RAB11FIP4, RAB17, RAB25, RAB34, RAB39A, RAB39B, RAB3C, RAD51AP1, RAD54B, RAD54L, RALGPS1, RAMP2, RAP1GAP, RAP1GAP2, RAPGEF5, RARRES2, RASAL1, RASEF, RASGEF1A, RASGRP2, RASL11B, RASL12, RASSF2, RBFOX3, RBM38, RBM47, RBPJL, RBPMS2, RCC2, RCOR2, RDH12, RFC3, RFLNA, RGL3, RGMA, RGPD1, RGS16, RHBDL3, RHEBL1, RHOH, RHOV, RHPN1, RIC3, RIMKLA, RIMS2, RIMS3, RIMS4, RIPK4, RMI2, RND1, RND2, RNF103-CHMP3, RNF125, RNF138, RNF175, RNFT2, RORB, RPP25, RPRM, RPS4Y1, RPS6KA1, RPS6KA6, RPS6KL1, RRAGD, RSPO4, RTKN2, RTN4R, RTN4RL2, RTP1, RUMY1, RUMY2, RUNDC3A, RYR1, RYR2, S100A14, SACK1E, SACK1F, SACK1H, SALL1, SALL2, SALL3, SALL4, SBK1, SCAND3, SCG3, SCGB3A2, SCN4A, SCNN1A, SCUBE1, SDR42E1, SEC14L5, SELENOV, SEMA4D, SEMA5B, SEMA6A, SEMA6B, SEMG1, SEPHS1, SEPTIN3, SERPINB9, SEZ6, SFMBT1, SFN, SFRP2, SFTPB, SH2D3A, SH3GL2, SH3GL3, SHF, SHISA3, SHISA6, SHISAL1, SHISAL2B, SINHCAF, SIT1, SKIL, SLAIN1, SLC13A4, SLC16A1, SLC16A10, SLC16A9, SLC1A6, SLC24A2, SLC25A13, SLC27A2, SLC27A6, SLC29A1, SLC2A14, SLC30A2, SLC30A3, SLC34A2, SLC37A2, SLC4A11, SLC51A, SLC52A3, SLC7A10, SLC7A3, SLC7A8, SLCO4A1, SLCO4C1, SLCO5A1, SLITRK1, SLITRK3, SMIM24, SMN1, SMOC2, SMPDL3B, SNRPN, SNURF, SNX10, SOCS1, SOCS2, SORBS1, SORCS1, SORL1, SOX13, SOX15, SOX2, SOX3, SOX4, SP8, SPATC1L, SPIB, SPINT1, SPINT2, SPMIP5, SPP1, SPSB4, SPTB, SPTBN2, SPTSSB, SRRM3, SSC4D, ST14, ST6GAL1, ST6GALNAC3, ST8SIA3, STK26, STON2, STOX2, STRBP, STXBP5L, SULF1, SULT1C2, SUSD3, SUSD4, SYK, SYN3, SYNDIG1L, SYNE4, SYP, SYT13, SYT2, SYT3, SYT4, SYT6, SYT9, SYTL1, TAC3, TAF4B, TAFA4, TAFA5, TAGLN3, TBC1D30, TBL1Y, TC2N, TCEAL2, TCERG1L, TCF15, TCL1B, TDRP, TEDC2, TEK, TENM1, TENT5B, TERF1, TERT, TESC, TESMIN, TET1, TEX15, TFAM, TFCP2L1, TGFA, THBS4, TJP3, TLCD1, TLCD3B, TLCD4, TMEFF1, TMEM121B, TMEM125, TMEM132B, TMEM151B, TMEM200C, TMEM37, TMEM59L, TMEM63C, TMEM74, TMPRSS2, TMSB15A, TMSB4Y, TNFRSF11A, TNFRSF8, TNFSF11, TNFSF12-TNFSF13, TNIK, TNK1, TNNI3, TNNT1, TOX3, TPD52, TRAIP, TRDN, TRIL, TRIM24, TRIM36, TRIM71, TRIML2, TRPM3, TSPAN15, TSPAN18, TSPAN2, TSPAN33, TSPAN7, TSPOAP1, TSTD1, TTC39A, TTC9, TTYH1, TUBA4A, TUBB2B, TUBB4A, TULP1, TYRO3, UBXN10, UCMA, UGT3A1, UGT3A2, UNC13A, UNC13D, UNC5A, UNC5D, UNG, UPK3B, URGCP-MRPS24, USHBP1, USP43, USP44, USP9Y, UTF1, UTY, VANGL2, VASH2, VAV1, VAV3, VENTX, VIL1, VRTN, VSIG10, VSNL1, VWC2, VWDE, WDR86, WFDC2, WFIKKN1, WIPF3, WNK2, WSCD1, WWC1, XK, XKR7, YBX2, ZBTB3, ZBTB8B, ZDHHC22, ZDHHC23, ZFP42, ZFR2, ZFY, ZIC3, ZIC5, ZMAT4, ZNF114, ZNF121, ZNF219, ZNF296, ZNF385C, ZNF431, ZNF443, ZNF483, ZNF587B, ZNF589, ZNF620, ZNF649, ZNF678, ZNF711, ZNF732, ZNF80, ZNF878, ZNF90, ZNF93, ZSCAN10, ZSCAN31

Column: mmc3.xlsx-DE_Lists_Exp_2-H1-EC2_3-fold
Genes (1900): A2M, ABCA3, ABCA4, ABCB10, ABHD15, ABHD17A, ABHD6, ABI3, ABL2, ABLIM3, ACE, ACKR3, ACOT11, ACOT9, ACOX3, ACSL5, ACSM2A, ACSS2, ACTA2, ACTR10, ACTR1B, ACTR3, ACVRL1, ACYP2, ADA, ADAM12, ADAM15, ADAM19, ADAM9, ADAMTS18, ADAMTS9, ADCY4, ADD3, ADGRA2, ADGRF4, ADGRF5, ADGRG1, ADGRG6, ADGRL4, ADORA2A, ADORA2B, ADPRH, ADRA1B, ADRA2A, AFAP1, AFAP1L1, AFAP1L2, AGFG2, AGPAT3, AHNAK, AHR, AIM2, AIP, AK1, AKAP12, AKAP19, AKR1C1, AKT1, AKT3, ALAS2, ALDH2, ALX1, AMFR, AMOTL2, ANGPT1, ANGPT2, ANGPTL2, ANGPTL4, ANKRD1, ANO4, ANPEP, ANTXR2, ANXA1, ANXA2, ANXA5, ANXA6, AP2S1, AP4B1, APBA1, APBB1IP, APCDD1, APLF, APLN, APLNR, APOB, APOD, APOLD1, APPBP2, AQP1, ARFGAP3, ARHGAP10, ARHGAP18, ARHGAP20, ARHGAP24, ARHGAP25, ARHGAP28, ARHGAP29, ARHGAP31, ARHGAP6, ARHGDIA, ARHGDIB, ARHGEF12, ARHGEF15, ARHGEF17, ARHGEF28, ARHGEF3, ARHGEF6, ARID5B, ARL2BP, ARL6IP5, ARMCX3, ARPC1B, ARPC2, ARPC3, ARPC5, ARRB1, ARRDC2, ARRDC3, ARSA, ARSD, ART4, ASAP2, ASB8, ASB9, ASL, ASXL1, ATF6, ATG4A, ATOSB, ATOX1, ATP1B1, ATP2B4, ATP6AP1, ATP6V0D1, ATP6V0E1, ATP7A, ATP8B4, ATXN1, B2M, B3GALT6, B3GAT3, B3GLCT, B4GALT1, BAALC, BACE1, BACE2, BAD, BAG3, BAHCC1, BAMBI, BCAP29, BCAP31, BCL10, BCL6, BCL6B, BCL7C, BCORL1, BEND7, BFSP1, BGN, BHLHE40, BIN2, BMP1, BMP10, BMP2, BMP2K, BMP4, BMP6, BMPER, BMPR2, BNC1, BORCS7, BORCS8, BRI3, BTBD10, BTBD6, BTG1, BTG2, BTK, BTN2A1, BTN3A2, C11orf68, C11orf96, C16orf95, C1GALT1C1, C1QTNF3, C1QTNF6, C2CD2L, C2orf76, C5, C5orf24, C6orf89, C8orf48, CA13, CA2, CA8, CACNA1C, CACNB3, CALCOCO1, CALCOCO2, CALCRL, CALHM4, CALHM5, CALM1, CALU, CAMK1, CAMK2D, CAP1, CAP2, CAPN2, CAPNS1, CARD19, CARD6, CARD8, CARTPT, CASP4, CASP7, CASP8, CAST, CAT, CAV1, CAV2, CAVIN1, CAVIN2, CBLN1, CBLN2, CCDC102A, CCDC102B, CCDC126, CCDC167, CCDC178, CCDC22, CCDC3, CCDC50, CCDC68, CCDC71L, CCDC81, CCDC85A, CCDC92, CCL2, CCM2, CCN1, CCN2, CCND3, CCNDBP1, CCPG1, CCRL2, CCSER2, CD109, CD151, CD164, CD200R1, CD226, CD244, CD248, CD274, CD300LG, CD302, CD34, CD3D, CD40, CD44, CD46, CD47, CD53, CD59, CD63, CD68, CD69, CD82, CD84, CD93, CD99, CD99L2, CDADC1, CDC37, CDC42EP1, CDH11, CDH13, CDH20, CDH5, CDK17, CDK19, CDKN1A, CDKN1C, CDKN2B, CDKN2C, CDKN2D, CDYL2, CEACAM21, CEP112, CEP19, CEP89, CETP, CFAP161, CFAP184, CFAP45, CFH, CFL2, CHAC1, CHCHD2, CHD3, CHIC2, CHMP3, CHMP6, CHPF2, CHST1, CHST15, CHST3, CHSY3, CIAO3, CIB1, CIMAP1B, CITED2, CKAP4, CKLF, CLCF1, CLCN4, CLDN5, CLEC11A, CLEC14A, CLEC1A, CLEC1B, CLEC2B, CLIC1, CLIP1, CLK3, CLN5, CLTB, CMC2, CMPK1, CMPK2, CMTM3, CMTM5, CNPY4, CNRIP1, CNTN4, COBLL1, COL15A1, COL25A1, COL3A1, COL4A1, COL4A2, COL5A1, COL5A2, COL5A3, COL6A2, COL8A1, COLEC10, COLEC12, COLGALT1, COMMD3, COMMD3-BMI1, CORO1B, CORO1C, CORO2B, CPEB2, CPED1, CPM, CPNE2, CPNE5, CPNE8, CPPED1, CPQ, CPXM2, CREB5, CREG1, CRELD1, CREM, CRHBP, CRIM1, CRIP2, CRPPA, CRTC3, CRYL1, CSF1R, CSF2RB, CSGALNACT1, CSGALNACT2, CSRNP1, CSRP1, CST3, CSTB, CTBS, CTDSP1, CTSA, CTSB, CTSG, CTSL, CTSO, CTSZ, CUBN, CXCL1, CXCL8, CXCR4, CYB561A3, CYB5D2, CYB5R1, CYP1A1, CYP27A1, CYRIA, CYSLTR2, CYYR1, DAB2, DACH1, DAD1, DAP, DAZAP2, DBI, DCAF6, DCBLD1, DCC, DCHS1, DCLK2, DCTN3, DDAH2, DDIT3, DDX60L, DEGS1, DENND3, DENND4A, DEPP1, DEPTOR, DERA, DGCR6, DGKA, DGKH, DHRS7B, DHX32, DIO3, DIPK1B, DIPK1C, DIPK2B, DISC1, DKK1, DKK3, DLC1, DLK1, DLL4, DMTN, DNAAF9, DNAH1, DNAI4, DNAJB4, DNAJB9, DNAJC1, DNAJC3, DNAJC6, DNASE1L1, DOCK10, DOCK4, DOCK6, DOCK8, DOCK9, DOK1, DPF3, DPH3, DPY19L1, DPYD, DRAM1, DRP2, DSTN, DTNBP1, DUSP1, DUSP10, DUSP14, DUSP18, DUSP3, DUSP8, DYNC1I1, DYNLT2B, DYNLT3, DYSF, EBF1, ECE1, ECM1, ECSCR, EDEM1, EDEM2, EDN1, EEF1AKMT1, EFCAB14, EFEMP1, EFEMP2, EFNA1, EFNB2, EGFL7, EGFLAM, EGLN1, EHBP1L1, EHD1, EHD3, EHD4, EIPR1, ELAPOR2, ELF1, ELF4, ELFN1, ELK3, ELMO1, ELOVL1, EMC3, EMCN, EMILIN2, EML3, EMP1, EMP3, ENC1, ENDOD1, ENG, ENKD1, ENOX1, ENPP4, ENTPD1, ENTPD5, EOGT, EOLA1, EPAS1, EPB41L4A, EPDR1, EPHA2, EPHB3, EPS8, ERAP2, ERG, ESAM, ESM1, ETHE1, ETS1, EVA1A, EVA1B, EVA1C, EVI2A, EXOC3L1, EXOC3L2, EXOC6, EXT2, F2R, F2RL2, FAABTP, FABP3, FABP4, FAHD1, FAM107B, FAM114A1, FAM114A2, FAM124B, FAM161B, FAM162B, FAM219A, FAM241A, FAM43A, FAM78A, FAM89A, FAM89B, FAR2, FAS, FAT4, FBN1, FBN2, FBXL17, FBXL2, FBXL3, FBXO4, FCER1G, FCGRT, FCHO2, FCN3, FDPS, FDX1, FDXR, FERMT3, FES, FEZ1, FEZ2, FGD5, FGF12, FHIP2B, FILIP1, FILIP1L, FKBP7, FKBP9, FLI1, FLNC, FLRT2, FLRT3, FLT1, FLT4, FLYWCH2, FMN2, FN1, FNBP1, FNDC3B, FOLH1, FOSB, FOSL2, FOXA1, FOXC1, FOXD1, FREM1, FRMD3, FRMD4A, FRMD4B, FRMD8, FRMPD2, FURIN, FUT8, FYB1, FYN, FZD1, FZD4, FZD8, GAB2, GAB3, GAD1, GADD45A, GADD45B, GALC, GALE, GALNT1, GALNT18, GAP43, GAPT, GAS2L1, GASK1B, GATA1, GATA2, GATA3, GATA4, GATA6, GBA1, GBE1, GBP2, GCLM, GCOM1, GCSAML, GDF15, GDPD5, GET1, GFI1, GFI1B, GGACT, GIMAP1, GIMAP1-GIMAP5, GIMAP4, GIMAP5, GIMAP6, GIMAP7, GIMAP8, GIPC1, GIPC3, GIT2, GJA4, GJA5, GLCE, GLRX, GLUD2, GLYCTK, GMFG, GMPR, GNA14, GNAI1, GNAI2, GNB2, GNG11, GNG2, GNPDA2, GNS, GOLGA7B, GON7, GP1BA, GPATCH11, GPR137C, GPR4, GPR85, GPRIN3, GPSM3, GPX1, GPX7, GPX8, GRAMD1C, GRAP, GREB1L, GREM1, GRK5, GRN, GSAP, GSDME, GSN, GSTA1, GSTK1, GSTM3, GSTO1, GUCY1A1, GUCY1B1, GYPA, GYPB, GYPC, GYPE, H1-0, H2AJ, H2BC12, HABP4, HAGH, HAND1, HAND2, HAPLN1, HAVCR2, HBA1, HBA2, HBD, HBE1, HBEGF, HBG1, HBG2, HBZ, HCFC2, HCLS1, HECA, HECW2, HEG1, HEMGN, HERC3, HERPUD1, HERPUD2, HEXA, HEXB, HEY1, HGSNAT, HHAT, HHEX, HHIP, HID1, HIP1R, HIVEP3, HLA-E, HLX, HMGCL, HMOX2, HOMEZ, HOPX, HOXB2, HOXB3, HOXB4, HOXB5, HOXB6, HOXB7, HOXB8, HOXB9, HOXD1, HPCAL1, HPGD, HRAS, HRH1, HS1BP3, HS3ST1, HSD17B11, HSD17B14, HSD17B2, HSPB8, HSPG2, HTR1F, HTRA1, HTRA3, HYAL2, HYI, ICAM1, ICAM2, IDH2, IDI1, IDNK, IDS, IER3, IER3IP1, IER5, IFI16, IFI6, IFIT3, IFIT5, IFNAR1, IFNAR2, IFNGR1, IFT20, IGF2, IGFBP1, IGFBP2, IGFBP3, IGFBP4, IGFBP5, IGFBP7, IKBIP, IL10RB, IL11, IL11RA, IL13RA1, IL16, IL17D, IL17RA, IL18R1, IL1A, IL1B, IL1R1, IL1RAP, IL31RA, IL32, IL33R, IL3RA, IL6, IL6R, IL6ST, IL7R, ILK, INKA1, INPP1, INPP5D, INSIG1, INSIG2, INSYN2B, IQCK, IRAG2, IRAK2, IRAK4, IRF2, ISG15, ITFG1, ITGA1, ITGA10, ITGA11, ITGA2, ITGA2B, ITGA3, ITGA4, ITGA5, ITGA8, ITGA9, ITGAL, ITGAV, ITGB1, ITGB1BP1, ITGB2, ITGB3, ITM2A, ITM2B, ITPKB, ITPR1, ITPRID2, ITPRIPL2, ITSN2, JAG1, JAG2, JAK1, JAK2, JAM3, JCAD, JMJD6, JOSD2, JUN, JUNB, KALRN, KANK3, KCNA6, KCNC4, KCNF1, KCNJ15, KCNJ2, KCNK17, KCNN3, KCTD12, KCTD21, KDELR3, KDM6B, KDR, KIAA1210, KIAA1549L, KIF13B, KIF5B, KIFAP3, KIFC3, KITLG, KL, KLF2, KLF3, KLF6, KLHDC8B, KLHL2, KLHL22, KLHL4, KLHL5, KLHL6, KMT5A, KRCC1, KRT80, LACC1, LAMA4, LAMB1, LAMB2, LAMC1, LAMP2, LAPTM5, LAT, LAT2, LAYN, LBH, LCP1, LCP2, LDB2, LDLR, LDLRAD2, LDLRAD4, LENG1, LEPR, LEPROT, LGALS1, LGALS8, LGALS9, LIFR, LIG4, LIMCH1, LIMS1, LIPA, LIPG, LIX1L, LMF1, LMF2, LMNA, LMO2, LNPEP, LONRF3, LOX, LOXL2, LOXL4, LPAR5, LPAR6, LPCAT2, LPIN1, LPL, LPXN, LRCH1, LRIG3, LRMDA, LRP10, LRRC17, LRRC27, LRRC32, LRRC4, LRRC70, LRRC8C, LRRN4, LSP1, LTBP1, LTBP2, LTBR, LTK, LUM, LURAP1L, LXN, LY6G6D, LY6G6F, LY96, LYL1, LYPD6B, LYSMD2, LYST, LYVE1, MAF, MAFB, MAFF, MAGED2, MAGEH1, MAML3, MAMLD1, MAN1A1, MAN1B1, MAN2A2, MAN2B2, MANEA, MAP1A, MAP1B, MAP1LC3A, MAP1LC3B, MAP3K11, MAP3K3, MAP3K5, MAP3K6, MAP3K7CL, MAP4K2, MAP4K4, MAP7D1, MAPK11, MAPK12, MAPKAPK2, MARCHF3, MARCHF4, MARCKS, MARK4, MASP1, MAST4, MATCAP2, MBD2, MBNL1, MBNL2, MCAM, MCTP1, MDGA2, ME1, ME3, MECOM, MED8, MEF2C, MEIS1, MEIS2, MFAP3L, MFNG, MFSD1, MFSD2B, MGAM, MGAT2, MGAT4A, MGST2, MICA, MICAL2, MICALL1, MICALL2, MICOS10-NBL1, MICOS13, MID2, MITF, MLC1, MLKL, MLLT11, MMP1, MMP10, MMP13, MMP14, MMP2, MMP9, MMRN1, MMRN2, MOCS2, MORC4, MOSPD1, MPC1, MPIG6B, MPP1, MPP4, MRC1, MRC2, MRI1, MSANTD3-TMEFF1, MSL3, MSN, MSRA, MSRB3, MSX1, MTMR6, MTRF1L, MTSS1, MTURN, MTUS1, MVD, MVK, MVP, MXD4, MXRA5, MXRA7, MYCT1, MYDGF, MYH9, MYL12A, MYL12B, MYL4, MYL6, MYLK, MYO16, MYO1C, MYO1F, MYO3B, MYO6, MYO7A, MYOF, MYOM2, MYOZ2, MYRF, MYZAP, NAA30, NAA38, NABP1, NAGK, NAGLU, NAP1L5, NAV3, NBEAL1, NBPF15, NBPF6, NBPF9, NCALD, NCEH1, NCF4, NCKAP1L, NCOA4, NCR3LG1, NDRG1, NDUFAF3, NDUFB7, NDUFC2, NECAP2, NEDD4, NEK11, NETO2, NEU1, NFATC1, NFE2, NFKB1, NFKB2, NFKBIA, NGFR, NHERF2, NIBAN2, NID1, NID2, NIN, NIPSNAP3A, NKX2-5, NLRC3, NLRP1, NLRP3, NMI, NMRK1, NNMT, NOD1, NOG, NOL3, NOL4L, NOMO2, NOS3, NOSTRIN, NOTCH4, NOX4, NPAS2, NPDC1, NPFFR2, NPPB, NPR1, NPR3, NQO1, NR2F1, NR2F2, NR5A2, NRG1, NRG3, NRGN, NRN1, NRP1, NRP2, NRROS, NRSN2, NSDHL, NT5E, NTAN1, NTN4, NTNG1, NTRK2, NUAK1, NUCB2, NUDT14, NUDT2, NUMB, NXF3, OAF, OAS1, OAS3, OIT3, OPN3, OPRL1, OPTN, ORAI2, ORAI3, OS9, OSGIN1, OSMR, OSTF1, OTOGL, OXSM, P2RX1, P3H1, P4HA1, P4HA2, PALLD, PALM, PALM2AKAP2, PALMD, PAM, PAPPA, PARVA, PARVB, PBK, PCDH10, PCDH12, PCDH17, PCDH7, PCDHA10, PCDHA2, PCDHA4, PCDHB15, PCDHB16, PCDHB9, PCDHGB6, PCDHGB7, PCGF5, PCSK6, PCTP, PCYOX1L, PCYT2, PDE1C, PDE2A, PDE3A, PDE4B, PDE4D, PDE7B, PDE8A, PDE8B, PDGFB, PDGFC, PDGFD, PDGFRA, PDK4, PDLIM3, PDLIM5, PDP1, PDZD2, PEA15, PEAR1, PECAM1, PF4, PGF, PHACTR1, PHC2, PHF11, PHF19, PHLDA1, PHLDA2, PIEZO1, PIEZO2, PIGH, PIK3CA, PIK3CG, PIK3IP1, PIK3R1, PIM3, PIR, PITPNM2, PITRM1, PITX2, PKIA, PKIG, PLA2G15, PLAGL1, PLAT, PLAUR, PLCB2, PLCD4, PLCL1, PLD1, PLEK, PLEK2, PLEKHG1, PLEKHO1, PLK2, PLK3, PLOD1, PLOD3, PLP2, PLPP4, PLVAP, PLXNA2, PLXNA3, PLXND1, PMP22, PNP, PNPLA8, PODN, POGLUT3, POLK, POLR2L, POLR3GL, PON2, POPDC1, POPDC3, POU2F2, POU4F1, PPARGC1A, PPBP, PPFIBP1, PPIC, PPM1F, PPP1R13B, PPP1R16B, PPP1R18, PPP3CC, PPT2, PRADC1, PRCP, PRDM1, PREX1, PRG2, PRKAA1, PRKCE, PRKCH, PRMT2, PRND, PRNP, PROCR, PROS1, PRR29, PRR5, PRR5L, PRRX1, PRSS23, PRTG, PRUNE2, PRXL2A, PRXL2C, PSAP, PSD4, PSTPIP2, PTCHD4, PTGFR, PTGR3, PTGS1, PTGS2, PTHLH, PTK2B, PTP4A3, PTPN22, PTPN7, PTPRB, PTPRC, PTPRE, PTPRM, PTTG1IP, PTX3, PURA, PUS10, PVR, PWWP3B, PXDC1, PXDN, PXK, QPCT, RAB27B, RAB29, RAB31, RAB32, RAB33A, RAB4B, RAB5C, RAB6A, RAB9B, RABEP2, RABIF, RAC2, RADIL, RAI1, RALA, RALB, RALGDS, RAMP2, RAP1A, RAP1B, RAP1GDS1, RAPGEF3, RAPH1, RASGRP3, RASIP1, RASSF1, RASSF2, RASSF8, RB1, RBM24, RBMS3, RCAN1, RCN3, RCSD1, RDX, RECK, REEP3, REEP4, RELA, RELL1, RELN, RENBP, RETSAT, RFLNB, RFTN1, RFTN2, RFX8, RGCC, RGL1, RGS1, RGS10, RGS12, RGS18, RGS20, RGS3, RGS4, RGS5, RHAG, RHCE, RHOB, RHOBTB3, RHOC, RHOG, RHOJ, RILPL1, RIN1, RIN2, RIN3, RIOK3, RIPOR1, RIT1, RNASE1, RNASE4, RNASEK, RNF103, RNF14, RNF144A, RNF149, RNF152, RNF19A, RNF6, RNFT1, RNH1, ROBO4, RP1L1, RP2, RP9, RPS6KA2, RPS6KA3, RPS6KA4, RRAGA, RRAS, RRP8, RSPO3, RTL5, RTL8B, RTN1, RUNX1, RUSC2, RWDD1, S100A11, S100A16, S100A3, S100A4, S100A6, S1PR1, SAMD14, SAMD5, SAMD9, SAMSN1, SASH1, SAT1, SBDS, SC5D, SCARF1, SCGN, SCHIP1, SCML1, SCN3B, SCO2, SCRN3, SDCCAG8, SDF4, SDSL, SEC14L1, SEL1L, SELENOP, SELL, SELP, SELPLG, SEMA3G, SERF2, SERINC1, SERPINB1, SERPINB3, SERPINB4, SERPINB6, SERPINB8, SERPINE1, SERPINE2, SERTAD1, SERTAD2, SETBP1, SETD7, SFRP4, SFXN3, SGCE, SGMS2, SGSH, SH2B3, SH2D3C, SH3BGRL3, SH3BP5, SH3GLB1, SH3PXD2A, SH3TC1, SH3TC2, SHANK3, SHB, SHC2, SHE, SHROOM4, SIAE, SIL1, SIPA1L2, SIRT2, SKAP2, SLA2, SLC10A7, SLC12A2, SLC16A3, SLC17A5, SLC1A4, SLC20A1, SLC22A4, SLC25A20, SLC25A30, SLC26A2, SLC2A4RG, SLC2A6, SLC30A4, SLC31A2, SLC35A1, SLC35B3, SLC35D2, SLC35E4, SLC35G2, SLC38A10, SLC38A6, SLC39A13, SLC40A1, SLC43A2, SLC43A3, SLC45A4, SLC46A3, SLC48A1, SLC66A2, SLC6A12, SLC6A17, SLC7A7, SLC9A9, SLC9B2, SLCO2B1, SLFN11, SLFN12, SLFN5, SLIT2, SLIT3, SLITRK4, SMAD6, SMAGP, SMARCA2, SMARCAL1, SMIM29, SMOX, SMPD1, SMPDL3A, SMTN, SMURF2, SMYD2, SNAI2, SNCA, SNRK, SNX14, SNX3, SNX7, SOAT1, SOS2, SOST, SOX17, SOX18, SOX5, SOX6, SOX7, SP140L, SP6, SPAG1, SPARC, SPATA18, SPATA7, SPHK1, SPI1, SPIN4, SPN, SPNS2, SPP1, SPRYD3, SPRYD7, SPTA1, SPTAN1, SPTB, SPTBN1, SPTBN5, SQOR, SRGN, SRPX, SRPX2, SRR, SSBP2, SSH2, ST3GAL1, ST3GAL3, ST3GAL5, ST3GAL6, ST6GALNAC3, ST6GALNAC6, ST8SIA4, STAB1, STAC, STARD13, STARD3NL, STARD8, STAT5A, STEAP1, STEAP1B, STIM1, STING1, STK10, STMN2, STOML1, STS, STX11, STX12, STXBP5, SUCLG1, SUCNR1, SUFU, SULF2, SULT1C4, SUMF2, SUN2, SUSD1, SUSD6, SVIL, SYNE1, SYNE3, SYNGR2, SYNJ1, SYNJ2, SYNM, SYNPO, SYT11, SYT17, SYTL4, SYTL5, TAC1, TACC1, TAGLN2, TAL1, TAMALIN, TANC1, TANGO2, TANK, TAX1BP3, TBC1D10B, TBC1D9, TBL2, TBX15, TBX18, TBX20, TBX3, TBXAS1, TCEAL1, TCEAL9, TCF19, TCIM, TCIRG1, TDRD10, TDRD7, TECPR1, TERF2IP, TET2, TEX264, TFAP2A, TFEC, TFPI, TFPI2, TGFB1, TGFB1I1, TGFB2, TGFBI, TGFBR2, TGFBR3, TGM2, TGM3, THAP2, THBD, THBS1, THBS3, THEM6, THSD1, THSD7A, TICAM1, TICAM2, TIE1, TIFA, TIGD6, TIMP1, TIMP2, TIMP3, TIPARP, TIPE1, TLN1, TLR4, TLR6, TM4SF1, TM4SF18, TM6SF1, TM9SF1, TMBIM1, TMC6, TMC7, TMCC3, TMED3, TMED5, TMED9, TMEM100, TMEM106A, TMEM107, TMEM109, TMEM117, TMEM123, TMEM150C, TMEM154, TMEM156, TMEM163, TMEM179B, TMEM204, TMEM217, TMEM219, TMEM233, TMEM255B, TMEM263, TMEM50B, TMEM53, TMEM65, TMEM74B, TMEM87B, TMEM88, TMEM9B, TMOD1, TMOD2, TMSB10, TMSB4X, TMUB2, TMX3, TMX4, TNFAIP1, TNFAIP3, TNFRSF10A, TNFRSF10B, TNFRSF10C, TNFRSF10D, TNFRSF11B, TNFRSF14, TNFRSF19, TNFRSF1B, TNFRSF9, TNFSF10, TNFSF12, TNFSF4, TNIP1, TNK2, TNR, TNRC18, TNS2, TNXB, TOM1L2, TOR4A, TOX2, TP53I3, TP53INP1, TP53INP2, TPM2, TREM2, TRIM38, TRIM4, TRIM47, TRIM8, TRPC6, TRPV2, TSC22D3, TSC22D4, TSHZ1, TSPAN11, TSPAN12, TSPAN13, TSPAN15, TSPAN18, TSPAN32, TSPO, TST, TTC13, TTC28, TTC3, TTC7B, TTLL1, TTLL7, TTR, TUBA1A, TUBB1, TUBB6, TWF1, TXK, TXNDC11, TXNDC5, TXNIP, TXNRD2, TYK2, TYMP, TYMS, TYROBP, UACA, UBASH3B, UBE2B, UBE2J1, UBTD1, UEVLD, ULBP1, ULBP2, UNC45B, UNC5B, UNC5C, UPP1, USHBP1, USP3, VAMP3, VAMP5, VASH1, VAV3, VAX1, VEGFC, VEPH1, VIM, VPS28, VPS29, VPS37B, VSIR, VWF, WAS, WASHC3, WBP2, WDR13, WDR25, WDR47, WIPF1, WIPI1, WLS, WNK4, WNT11, WT1, WWTR1, XG, XIRP2, XPNPEP1, YAF2, YJU2B, YPEL2, YPEL5, ZBTB16, ZBTB38, ZBTB42, ZBTB47, ZC3H12C, ZCCHC24, ZDHHC14, ZDHHC21, ZEB1, ZEB2, ZFAND2B, ZFHX3, ZFPM2, ZFYVE1, ZFYVE16, ZFYVE19, ZHX1, ZNF25, ZNF366, ZNF396, ZNF436, ZNF467, ZNF503, ZNF516, ZNF518B, ZNF521, ZNF624, ZNF704, ZNF792, ZNF800, ZNF823, ZNF843
